Paper: PMC7458316
Gene lists read by software from the paper's tables and supplementary files (Rummagene). Names were converted to human gene symbols, whatever the organism studied; row order is not kept.

Column: pone.0238110.s003.docx-4-Item
Caption: Submitted filename: Reviewer 2 comments_Manuscript_without track changes (FINAL).docx  Click here for additional data file
Genes (12): SERPINB5 SERPINB10 SERPINA4 PI15 SERPINB8 SERPINB13 SERPINB1 SERPINB9 SERPINI1 SERPINE2 PI3 SERPINB6
